Paper: PMC9991002 (part 2 of 6)
Gene lists read by software from the paper's tables and supplementary files (Rummagene). Names were converted to human gene symbols, whatever the organism studied; row order is not kept.

Column: supplemental_table_s5_ddac264.xlsx-rMATS_gp1-Unnamed_1
Caption: are potentially contributing to EDMD, given their functions. All results can be found in **Supplementary Material, Table S5**  Click here for additional data file
Genes (1850): PARD3B, CC2D2A, GALNT11, SRPK2, ATP9B, SCN9A, TMEM129, THTPA, GOLGB1, TULP4, VPS13D, SLC29A1, RALGAPA1, PTBP3, CYTH1, TPRG1, PRDM15, USO1, ANKS6, SEMA3A, SH3BP2, ST7, CPEB2, OSGEPL1, SLFN11, RECK, DPH7, ZNF468, GATD1, LYRM1, NUMA1, GPR157, NUP214, TTC31, B4GALT3, ZNF317, ACAD8, OGFOD3, AKAP9, TCTN2, TMED2, MAST4, CCDC78, MEF2B, ZNG1A, AXIN2, BRPF1, PAN2, CTDSP2, HSP90B1, FAP, RANGRF, PRDM2, TDRD3, DNM2, TRMT61B, FXYD1, MCM8, STAMBP, ZNF320, TRMT2B, CASKIN2, PHYKPL, INF2, SIDT2, TMEM164, WDTC1, UBXN7, ATP7B, SERHL2, NF2, TNK2, HEXIM2, CDC42EP1, ETAA1, MEF2D, CXXC1, CAPS2, HDX, DMAP1, TRAPPC4, PTPN13, CTU2, TBC1D1, SMG6, CYBC1, SCARF2, TMEM53, PCDHGC3, VIPAS39, DSN1, CNNM3, ZNF638, PLEKHH2, KRABD2, MKS1, TRDN, TANC2, CLK1, SLC25A17, ADD3, TMTC1, CYTH2, ETHE1, CSRP3, ALDOA, AHI1, JADE2, PAAF1, RSRC1, WASHC2C, PCTP, CSTPP1, MMAB, ZNF286A, BRD1, XAF1, ZNF577, BTN2A1, ZSCAN32, POGLUT3, GBF1, YAF2, RAP1B, SCYL2, GPALPP1, SUOX, MAP2, TOR2A, LIN37, PSME3IP1, MISO1, CBFA2T2, ASCC2, CDC42BPA, ARHGAP23, CPLANE2, SEC16A, NAGPA, RMC1, DYNC2I1, TRIM65, WASF3, HMGN1, TAF1A, POLL, RAB6A, LIG3, VDAC3, RPGRIP1L, CASP6, MACF1, ILKAP, THUMPD1, GRAMD2B, GOLGA8B, PTK2, CPTP, MTMR1, ETV1, PRKRIP1, UST, NDUFV3, GEMIN7, PPIA, GPAT2, RHOT1, TMEM267, MCOLN3, PHF3, ZNF154, MST1, ZNF420, UIMC1, TMEM119, DMAC2L, BMAL1, CAD, DGKI, DCTN1, ACSF3, TACC2, PUS1, SIK3, PCED1A, ZNF418, ADAM32, IFI44L, TMEM254, PHYHD1, GAN, PTPN9, STRBP, PTP4A3, LRRC32, BICD1, RAPGEF6, SPATS2, WBP1, SOS1, FAM133B, ANAPC16, MAP9, IWS1, RNF213, MRRF, IKBIP, MYNN, TRAPPC9, SPAG1, MOCOS, TMEM91, DEDD2, TSEN2, AZIN2, RPAP1, MTX3, HAX1, DCTN4, ZNF81, STXBP4, BTN3A2, SNX13, ABCC1, EPB41, REEP1, RAPGEF1, SRGAP2C, HMGCL, RMND1, GSAP, TRIM2, TMBIM6, COL8A1, IDH3A, SLC25A14, ANKHD1-EIF4EBP3, ZNF596, ABLIM3, TNRC6A, LRRC42, USP53, ANAPC1, ZDHHC16, EVI5, NFRKB, ANKRD11, PSPH, ITPR1, BCOR, DCUN1D4, KSR1, SLC35B1, SERP2, UBQLN1, CABIN1, ZNF302, TENT2, RAD9A, KIF3A, PIN4, GALNS, GAA, NUP93, PCNX4, PRDM10, DGUOK, SEPTIN2, RPRD1A, NUBP2, HSCB, TTYH3, MATCAP1, UCHL5, HPS4, NDE1, LRRC14, OGG1, HDAC8, AGAP6, ENOSF1, PDE4DIP, HNRNPA2B1, GNB3, CARD16, SLC7A2, NEB, DST, CCNB1IP1, POGLUT1, PBX1, DDHD1, RHOC, MCU, PHLDB1, FAM53A, CLK4, BIN1, DTNBP1, LOXL2, SLC25A23, GRB10, PCNX1, L3HYPDH, TMEM143, ACTG1, ARHGEF11, KDM6A, ACOT9, LRP8, GPX8, PRPF39, ZSCAN12, SSH3, ANKRD36B, MELK, TRPT1, DZIP1, CLUH, SGIP1, TPD52L1, STX3, ZNF160, SOCS7, CFAP70, GULP1, CD9, SPATA6, VCF1, ACIN1, ABCA1, ACSL4, CLASP1, DMAC2, NAP1L1, TPST1, TBC1D7, TRMT11, MED13L, CLIP1, PPIP5K2, TMEM33, GCDH, PRKDC, ZCWPW2, LRIG3, FNIP2, FBXO38, SNRK, CDK5RAP3, STAC3, SETDB2, ENGASE, EWSR1, FLNB, TPT1, ARHGAP10, SMAP1, DPP4, VSIG10, VWA5A, TTLL3, SMUG1, ZNF7, SPAST, HDAC7, TVP23C, POLM, FXR1, FAHD2B, EZH2, AAAS, NUP54, FBXW5, USP10, PPHLN1, MRNIP, WASHC3, MTMR3, IST1, ACTB, DUSP18, CASP2, QKI, PRPF18, METTL26, CSDE1, ZNF266, ZGPAT, ZNF585B, TMEM147, SNED1, ASB8, ZNF518A, CEP57L1, RANGAP1, ADAT1, TARS2, SUCO, ARHGAP32, INTS6L, CPNE1, GSN, MAMDC4, WNK1, MFN2, RBM26, TTN, ABCB6, TMPO, RAPH1, TMEM131L, PPP3CA, MAP2K2, IQCC, GK, SPTLC1, APLP2, ANK3, HDHD5, HDLBP, GPSM2, URGCP, ZNF75D, EXOSC2, RNF146, C2CD5, ZNF438, CSAD, CCDC136, ARRB2, NTAN1, PTPRQ, NBPF14, GPR161, FBXW2, PDLIM3, SPNS2, TPK1, NF1, FHOD3, PCBP4, MCPH1, LMO7, ETF1, NCOR2, TSGA10, LRRC20, AGPS, ZNF684, BOK, POMT1, SLC35B3, ZNF354A, NDUFA3, AKAP8L, ABLIM1, NDUFAF7, CCDC92, HEATR5A, TBC1D8, MINDY3, CAMKMT, GUSB, SETD9, RNASET2, PPA2, SAMD9L, GTPBP2, RTEL1, NR2C2, SRC, ACTN1, ITGB3BP, CYB5R5, RBIS, CCDC9, IZUMO4, ARMCX5, SLC35H1, MYO9A, SLC26A6, HSD17B1, ANKAR, HMBOX1, MTHFD2L, TTC23, TOM1L2, MRI1, TMCO4, DTNB, MFAP5, MLPH, TUBGCP6, TLE1, KCTD17, PALM, ANKRD12, ZNF202, PPP3CB, MRPS11, TUBE1, METTL25B, TMEM168, NACC2, WARS1, ATRIP, C18orf54, MECOM, SNAPC4, PAFAH2, TATDN3, COA1, SDHAF2, INSR, DDB1, SPG7, ATXN2, PCM1, PHKA1, KIAA0586, MAN2A2, BMAL2, FMNL1, ZMYND8, ZNF839, COL6A3, PIGN, ANKRD37, POC5, MORC4, CPNE3, SUGP1, TMCC1, EMC8, PTPDC1, MUSK, NBEA, DDX3X, IQCE, HIBCH, ALDH3A2, MRPL2, SS18, DDI2, XPA, DLG4, NUP62, SMYD4, BIVM, SRRM1, ZFYVE16, NAV3, CREBBP, SPAG9, MYL12A, IRF3, RBFOX2, TNIK, CCSER2, HAUS2, NADK2, MRPL43, ADAMTSL1, POLI, INTS3, C5orf34, MRPL55, PFDN5, CEP192, FAM53B, NBPF15, ROBO3, P2RX4, PPP1R3F, CFAP119, NIPAL2, CRAMP1, BBS2, WDR90, KRIT1, TSEN54, DNASE1, NT5M, FLACC1, TRAPPC6B, SNX19, TNRC6C, SNPH, MPHOSPH9, PPFIBP2, STRN4, ZNF429, SCN8A, TMEM175, PORCN, DMD, DCTN2, CPSF4, KIF27, ATF7IP, MIOS, RUBCN, CSNK1G3, ANKS3, C9orf85, DMKN, SLC37A4, AGFG2, FCSK, AAK1, CDC42, MBD5, GHR, TEAD3, SORBS2, RND3, GK5, DNAAF11, HMG20B, GBA1, ZHX3, TNNT3, ALG11, ARHGAP26, CREM, APTX, GLI4, VEZT, WDR19, SIRT7, CCDC7, ANKRD29, MARK3, FREM1, TPM3, TRMO, BAZ2A, ARHGEF40, HP1BP3, TRPC1, ATP6V1H, SNX14, SLC66A2, ATP11C, ZNF274, KRABD3, TMEM94, MARCHF7, LARP4, NHSL1, NQO2, TUBD1, DYRK1A, IMMP1L, SLC8A1, SIRAL1, WDR27, FNBP1, BCKDK, SIRT6, ADAMTS10, RIF1, NPR2, SDF4, THOC5, EYA4, PPFIBP1, ITGB2, HHAT, CNNM2, IKZF5, FUNDC1, ZSCAN21, ZSCAN23, PRR5, MEIS3, BCL2L11, FAM168A, TACC1, MID1, LZTFL1, KIDINS220, MINK1, NEIL2, TNNT2, SMARCA2, ZNF415, RBM25, SIRAL2, KANSL1, TBC1D2, ZNF559, USP54, FARS2, MDM2, PHC3, STON1, SNUPN, CBX7, NPNT, ITPR2, SLC4A7, CCDC88A, AP2M1, SLC46A1, PITPNM1, RAPGEF2, ZNF691, ATXN3, DCAF10, SENP2, SMARCA1, SFXN4, TENM3, LAS1L, ZRANB3, RWDD3, YIPF1, OCRL, PXN, CNOT2, TNC, PEAK1, UBE2D3, SAMD4A, TBC1D22A, PRDX1, KIF16B, BEND6, CAPN3, TMTC4, PTP4A2, SCMH1, TMEM106C, SLC38A10, RNF121, KIF1B, TMEM106A, DENND4C, ZNF28, TPM2, RNH1, PRX, LSM14B, SEPTIN7, ACTN4, LMF1, TAF1D, GNB1L, KDM7A, DLG1, NEXN, PDLIM5, FLRT2, CACFD1, BTBD19, CERS6, RBPJ, ZNF446, ZNF419, MPHOSPH8, UBE3D, RNASEH2B, HNRNPH1, AACS, THSD1, OSBPL1A, ITGA7, GLMP, QSOX2, BABAM1, OSBPL3, MAPKAPK5, SLAIN2, ANGEL2, RHBDD1, ZNF530, ZNF346, SLC12A7, HSD11B1L, TMEM63B, PDPR, SUGCT, GTF2H2C, MAP4, AKAP13, FAM228B, CHI3L1, TSLIG1, FRAS1, ATG16L1, STAU1, PMP22, TSLIG2, KANSL2, TBCE, NAV2, CKLF, VPS26C, CLTC, TTC7A, EPN2, MFF, FOXRED1, SNRPN, SH3KBP1, KIAA0825, CSPP1, ECT2, ABHD3, STK36, DYNC2LI1, SVIL, ZNF600, AGRN, LRRFIP2, SWI5, FUOM, HGSNAT, ATP10D, RILP, CEACAM19, WASF1, HSPG2, PPP3CC, MED24, RAB27A, BBOF1, ZNF23, ERC1, GOLGA2, DDX60L, ZNF44, ZSWIM7, ZDHHC20, EXO5, B4GALT6, NPHP1, GGA3, NPAS1, PLEKHA6, ACAD11, SEC24B, CTIF, GALT, MYO1B, COL9A3, RNASEK, NEK10, EMP3, SLC16A4, IL15, ARHGEF4, SLC37A3, ZNF493, CENPT, TCF7, QTRT2, NADSYN1, GOLT1B, LGALS1, ARMC2, DOCK9, ZFP69B, CARD8, DOCK7, SCAF8, MARK4, ITPRID2, TEAD2, BAIAP2L2, TSC2, AP1G1, EPS15L1, JMJD7-PLA2G4B, MTCH1, ZDHHC7, SLC2A11, CWF19L1, CCDC74A, THOC6, GOPC, LRCH3, SF1, C1D, ITIH4, CCDC186, SCRN3, MACROH2A1, RCOR3, OBSCN, CNOT10, SMAD7, KLC1, CAMK2G, CELF1, LPIN1, ITPA, FAXDC2, VPS13B, GPR176, UBR4, ARMCX5-GPRASP2, ABI3BP, ZBTB37, WASHC2A, CCDC122, CACNB4, MTDH, ABCA8, SAAL1, RNF10, THOC1, MBD6, AGA, NBPF11, PCMTD1, MGRN1, VRK2, KBTBD3, G6PC3, PLEKHA1, NDEL1, ISCU, CEP95, TRO, CTNS, OGT, CLCC1, FTCDNL1, POLB, ULK3, TAF1C, TBC1D14, GUK1, POLR1D, CCDC24, FYRD1, MYH10, NT5C2, FDPS, TEAD1, EFNA5, EIF3G, NT5C, MYL5, KTN1, SLC30A6, TKT, RERE, CSNK2A1, KLHDC4, SLC44A3, TM7SF3, PTH1R, CNTRL, SP110, IGHMBP2, PPARA, ALKBH8, MED15, BROX, CAPN10, MAP3K3, PLA2G12A, COPZ2, TRMT1, NUDT2, MEAK7, YEATS4, D2HGDH, TBL1XR1, PHLDB2, ZNF626, CENPV, PLXNB1, DOP1A, ARFGEF1, ZNF559-ZNF177, PRKD1, TMEM87B, ZNF586, ARHGEF10L, FNIP1, UFD1, NAGLU, AAMDC, GOSR2, DDR2, FES, SUPT20H, PTPN4, ZNF692, DNASE1L1, USP37, CHD8, CD320, SDF2, DAB2, DRC8, CLDN12, ATXN7, ATR, GGT5, SLC38A1, CD46, CTSB, LRRCC1, KIF22, ATG4B, MAPDA, DOLPP1, RNPS1, RPP14, DENND1B, DXO, NEK3, ZNF506, PRDM8, ZNF37A, ZDHHC13, NOP16, PHKB, ZNF268, SPON2, ING4, BAZ2B, ABTB1, RAB34, MRPL33, TXNRD1, MTHFR, ANKHD1, ZC3H13, SIRT5, ACYP2, MEGF6, ARHGAP21, PPT2, PCGF6, NCOA2, DISP1, SECISBP2, ABCA9, ZCCHC7, ELMOD3, RASSF4, RPS6KA3, EAF2, PARP12, YDJC, TCF3, SEC13, APBB2, POMZP3, RANBP10, RFFL, NDUFAF6, MRPL1, PLAGL1, SLC9B2, MPV17, GMPPA, RPS6KC1, ELP2, SMPDL3A, ISYNA1, CEP131, PTPRK, SLC25A19, COG1, NAALADL2, COBLL1, TERF1, CARM1, UQCC6, ABCA2, ALG13, ANXA2, DOK7, NNT, EHBP1L1, ZNF146, USP20, OSBPL9, AFMID, CLK2, DCLRE1B, CADPS2, UBAP2, RHEB, ZNF333, PRMT2, ESCO1, FBLN2, ZSCAN26, PDGFRA, PTGR1, KATNIP, ABITRAM, MTMR14, HLA-F, FAM111A, TMEM144, ZBTB35, OBSL1, HARS2, RBMX, TVP23C-CDRT4, ZNF410, AGAP1, LIAT1, SDR39U1, FEZ2, SHC1, ATP2C1, THRB, EPB41L2, ASCC1, SCRIB, KLF8, EML6, ZSCAN30, ARMC10, USP5, EXOSC3, DNAJC25, CACNA1H, MKNK1, CARHSP1, RUNX1, ATG4D, CDC14B, EXOC7, DEPDC5, RAI2, ALKBH2, ZNF532, ENAH, DHX58, MXRA7, PTPRS, ZNF641, PRADC1, ZNF821, CARF, HNRNPA3, MEF2A, RANBP3, ZNF180, BID, GSTCD, TTPAL, RBPMS, ARHGEF1, SAP30BP, PTPRD, CEP126, DHX35, CCDC82, ZNF83, HLA-A, SSRP1, RNLS, PLA2G6, PLD1, PLEKHA5, PIKFYVE, ZNF106, FANK1, INO80E, BCHE, PKHD1, CEP170, CAMTA2, PTS, DONSON, AASS, ZBTB44, TNS3, MTSS1, ZNF236, HSF4, DPF2, PKIA, ANKRD10, PLPP1, AKT1, FBXO25, SLX4, CCP110, MLLT10, PPFIA1, MYO5A, JKAMP, FUZ, WIPI2, PCNX2, AASDH, KCMF1, CTSC, TOP6BL, IFI16, THNSL2, PI4KB, LIN54, ZNF562, SLC35A3, GPATCH2L, UBE3A, SETD4, TNS1, SYNE3, NBPF26, MROH1, KRABD5, SCAPER, TBC1D9B, SLC38A12, SAP130, ASPH, TECPR2, ZNF135, DIPK1A, POLN, PARP2, RPS6KL1, RHBDF1, TMEM126A, PXK, KIF23, MAP4K4, RPAIN, CMYA5, ZBTB2, DISC1, PPIL6, RUSC1, ZNF487, IFI27L1, HELB, EEF1D, SETD5, ZNF101, ZNF329, PLXNB2, AFG2A, BBS5, ZNF276, TRIM16, PAM, PICALM, PACRGL, SLC25A3, EFR3A, CFAP69, SLC3A2, DGKE, KIF21A, METTL17, WIPI1, EDRF1, EYA3, PPIL2, FERMT2, GPRASP3, ZNF211, SIGIRR, SRGAP1, MAP2K7, ASB1, ANKRD42, POLR2E, CARD9, ANKRD36, SANBR, KCNAB2, PEX2, CCDC159, ZNF761, RACK1, IKBKG, GIGYF2, ANXA7, PCSK5, DCTD, CHMP1A, PLEC, DIAPH2, DPH1, DSCC1, ACACB, RWDD2B, PIGO, CCNL2, DDX55, NFIX, FBRSL1, RANBP17, RNF38, ATAD3B, MCCC2, PBX3, CEP162, ENDOV, PILRB, NACA, APH1B, FOXN2, PPCDC, MAGI1, ZFTA, CLHC1, TMUB2, LETMD1, GMIP, ITGB1BP1, SYNRG, GFPT1, EML2, CCDC18, ADAM17, PTK2B, MED23, LIMD2, CTNND1, TUFT1, MEN1, BRD8, B3GALNT1, ARMH4, GABBR1, ZNF696, CANX, SUGP2, CALCRL, EMB, PKP4, CCDC25, ACOX3, UNKL, MATR3, ZFYVE21, LRRC49, SMTN, ZNF772, PRMT7, SNX5, ENTPD6, PPP6R3, WDR45, RALGAPA2, CFAP298, CHD1L, NAA60, SLC5A6, AFTPH, HECTD4, MTFR1L, MPZ, ZNF229, HDAC11, MTMR2, PKIG, AMMECR1, PLD3, C16orf86, ARHGEF12, IFFO1, RBBP8, ELN, TPCN2, TRIM11, RHNO1, AP2B1, RNMT, CYP20A1, OXR1, AKR1E2, MLH3, ABHD6, GABARAPL1, NTPCR, SH3D19, RGS14, TCAF1, G3BP2, PTPN3, NDST1, VPS29, PXMP2, UPF3A, CEP85, TRPM4, TOP3B, PARD3, U2AF1L4, GAB1, WDR31, FAM149A, TBC1D4, PRPF40B, GOLGA3, DARS2, COL13A1, BCS1L, EXD3, ALG6, GPHN, HDAC4, TRIP12, IKBKB, NIT1, KCTD9, TPM1, TRMT10B, FANCL, DDR1, ODF2L, DRAM2, CRBN, HDAC10, AP4M1, DHX33, PRELID3A, HTR2B, ADAMTS13, POMT2, BCAS1, LAMA2, VMA21, BNIP2, TMEM255B, MYO18A, PSTK, MKLN1, SFMBT1, ZNF140, SENP6, POLK, BPTF, CCDC57, DNAAF9, SLMAP, PRR16, ZNF253, PABPC1L, SEC31A, HMGN3, NFIB, MFAP3, CENPX, FASTKD1, EVA1A, SEPTIN11, PLCD4, KAT7, AFG2B, GLYCTK, LRPPRC, IKZF2, ACAA1, GPR155, PCDH7, NFE2L1, FOXN3, FLNC, PIBF1, ABCC9, DTNA, ATG13, TNRC6B, TTC8, PEA15, NUDT14, CD36, COASY, ZNF267, BCL9, ADGRB2, XG, ANKRD36C, CXCL3, SULF1, GSE1, QTMAN, R3HDM1, XPNPEP3, OPTN, PRP4K, DNMT3A, SGCA, SSR2, SYNE1, FLNA, CCDC91, WDR73, FBF1, PER3, CARNS1, SMIM43, AGFG1, CTTN, DCAF8, TRDMT1, N4BP2, EHHADH, NAA16, PKN2, BEST1, DIS3L2, TEP1, MPPE1, CDK20, SCARB1, NCAM1, NDUFAF1, ARHGAP27, C1orf167, RUNX2, PIP5K1C, BLOC1S6, SPATA18, POLR2J3, PPP1R12A, ZBED11, TCF4, TRAK1, LRRFIP1, ELOC, N4BP2L2, ZNF385D, ANAPC10, EXOG, GOLGA4, DGLUCY, DUS1L, NR1H2, FAT1, SPAG4, ICE2, GCNT1, KLHL5, KHDC4, RPS24, CAST, ZNF528, TARBP2, MSI2, PLSCR3, IFTAP, ZNF416, CFB, KANSL3, NPL, PQBP1, HM13, LIMA1, DHRSX, AP1G2, CERT1, DHX8, ATP2B1, NAB1, FBXL6, C2, SETMAR, COPS3, NETO2, SLC25A34, CPED1, FAM24B, OXSM, STRN3, GLB1L, LY75-CD302, ZNF462, MBD1, TRA2A, STRADA, CUTC, RGL1, DMTF1, GGCT, ACACA, MTHFSD, ZNF283, ETV6, USP8, NUDT7, FAM151B, OPA1, ADAM9, UBE4B, ABL2, GANC, ARIH2, EBF1, GCFC2, GLCCI1, SFPQ, HAPLN3, NEURL4, COQ5, ABCA5, TDP1, PHYH, TTLL5, TM2D1, VCPKMT, SOHLH2, KAT6B, WDR53, BORA, AXIN1, ZNF749, NAV1, USP25, EMSY, MAP2K5, HAGHL, ADARB1, NME4, CTSA, SNX17, ATXN2L, LTBP3, FOCAD, CAMKK2, ZBTB38, OSBP2, TCF20, EPN1, TMEM245, DENND1A, MYPN, SLC38A9, GRHPR, FAM227B, CHLSN, ATP7A, ME3, ABRAXAS2, C2orf76, RIOK1, DUS3L, ZNF655, APH1A, TRAPPC6A, STYXL1, MYCBP2, LARGE1, CTNNB1, MADD, CACNB1, RCC1, WASHC5, YPEL5, SIRT2, AP1S2, YBEY, RPS6KB2, PDS5B, STARD3, BNC2, RBM5, MLLT1, UBA52, TAF12, FBXO31, EGF, KMT2A, CC2D1A, HIRIP3, HLCS, RNF144B, ARL13B, FAN1, GRK4, SBNO1, RPN2, PMS2, PC, ITSN2, CCDC14, MAGI3, NAP1L4, ZFP62, C6orf89, ZNF664, ZNF436, TWNK, DOCK1, ITGB1, JMJD1C, UMPS, PTBP2, TFB2M, TMEM69, DNAH14, CPLANE1, USP47, LRR1, CDKL1, CPEB3, ZNF256, NELFCD, ZC3H11A, CCDC28B, BUD23, NID1, DECR1, ARID1B, ATP5MK, CDK15, SPEG, SYTL3, TPRKB, METTL2B, KIFC3, PPOX, SLC38A6, DMPK, DYSF, ACOT11, EFCAB6, SPRED2, PFKM, RECQL5, AOPEP, MIER3, AP3S2, SYVN1, R3HDM2, UPF3B, MYL6, HLA-B, MTO1, DAG1, TOR1AIP1, MAPK8IP3, SKIC2, MBNL1, SSBP2, XRRA1, WIPF2, NSD3, EVC2, ATG16L2, ADD1, LRTOMT, SETD6, HSF2BP, TEX9, TMEM62, PARP4, BCL2L1, ZEB2, PROSER1, UCKL1, PPP1R12B, PRDM5, KREMEN1, USP16, NOTCH3, ARRB1, MALT1, PARPBP, SPOP, ENKD1, PBRM1, NEK1, CEP164, POU6F1, ANK2, ELAVL2, MPDZ, SUN1, SPTAN1, IMP4, KATNAL2, RPS15, PGAP1, RAB15, NBPF8, CAPRIN2, CTBP2, MIF4GD, PDCD6IP, CROCC, PRUNE2, TAMM41, SEH1L, FRS2, ZNF569, EFCAB14, OAZ3, ARHGAP17, ZBTB20, TMEM225B, BCL7B, WIZ, FAM193B, EBF3, DNAI4, LMBR1, DOT1L, INPP4A, C2orf42, TBC1D5, NAT1, BLTP1, POMGNT2, DCUN1D2, CAMK2D, ARAP1, TMEM8B, MYSM1, SLC35D4, RTN4, TANGO2, NDUFB2, ZNF814, ABCB10, CEPT1, THOC2, DUS4L-BCAP29, DNAJC7, ADCY6, MCTP1, ZNF880, ADAMTS6, DGKH, NAPG, USP28, KMT2C, ST6GALNAC6, ZNF607, CFAP300, MAPK8, SFI1, NSFL1C, SERGEF, MICAL3, GPM6B, TMEM218, EPB41L1, PUM1, FBXW8

Column: supplemental_table_s5_ddac264.xlsx-rMATS_gp2-Table_S4_Results_of_rMATS_Analysis_in_group_2_gp2
Caption: are potentially contributing to EDMD, given their functions. All results can be found in **Supplementary Material, Table S5**  Click here for additional data file
Genes (1225): CCDC24, CNOT2, RNASEK, GPSM2, ARHGAP23, COA8, DRP2, CARF, DDX46, D2HGDH, MAN2A2, ABLIM1, ADAMTS13, SETD5, ZBED11, MIER3, STARD9, CUX1, STARD3, CRYZL1, TNRC6C, ABCC5, ZNG1E, DCLRE1C, ZBTB7C, PIKFYVE, CFAP298, AP3S2, SWI5, IDH3B, E2F6, ZNF222, PI4KB, RNF167, NIPAL2, SLC38A9, CPEB2, WDR4, ZC3H13, BTRC, TRIM36, UBE3A, MPPE1, POLM, SLC43A1, FUZ, PRIMPOL, CFAP251, CFAP69, FLVCR2, AGFG2, SORBS2, ZNF382, TMEM175, ANKRD36B, C1orf174, EXOG, MLPH, DHX33, GCAT, UBN2, PARP2, LRRFIP2, IL15, MRPL55, GOLGA8A, PRKCD, TCF25, PBRM1, TMEM168, SLC37A3, CCDC32, ARL1, KIAA1549L, RBMX, EZH1, REEP1, UQCRH, WIZ, TUBD1, ZNF880, ANKHD1, SGK1, ZNF596, ZNF512, MAPK6, NLRX1, ATP11A, ARHGEF1, NPRL2, ASCC1, LMF1, MICAL3, DUS4L, CCDC125, KYAT3, TADA2A, AFG3L2, LIAT1, NUMA1, NAPRT, STAT6, KANSL3, RBFOX2, OPLAH, SOBP, P4HA2, TLE3, GET1, CDKL5, NOD1, CAMKMT, ZNF37A, IFT43, ZFYVE19, WARS1, TMEM225B, ZNF618, POT1, HELB, ZNF532, PLA2G12A, UBAP2, PKM, SLC30A6, MELK, VPS29, PTPN13, ZC3H11A, CALM2, CYB5R5, DISP1, ACTN1, GCNT1, RABGEF1, KCTD20, SLC3A2, PMM2, CEP135, PILRB, TRRAP, WBP1, ZNF711, TTC38, RNPEP, PTPN9, CD47, KIF23, APOM, SLC35F2, ARHGEF28, BEND7, TCTN2, INTS6L, DDB2, POU2F1, ANKRD36C, TNNT2, LMO7, GRIP2, YJEFN3, FBXL6, U2AF1L4, FUBP1, TNS2, ATG4B, STK40, CIMIP2B, NMRK2, P2RX6, HERC6, HDAC10, INTS11, ADAMTS10, MOGS, STXBP6, NT5M, FAM228B, NAP1L4, ZNF521, NLN, ADAMTS6, BDH2, ZNF778, AMACR, RPS6KL1, TTC31, KRT80, CTDSPL2, PHYKPL, CROCC, SUCO, ENGASE, SIPA1L1, AASDH, CCDC112, SERPINB6, PEAK1, GBP3, EPS8, EIF4A1, ZNF613, KREMEN1, SCRN3, ZNF519, CDK16, AGPAT5, ABCC1, TRPM7, SPATA6, TRMU, TOP6BL, SCAPER, DRC8, PRKRIP1, DIPK1A, ETV1, STAMBP, MICU1, MBD6, GPR162, CC2D1A, ANP32E, ZNF266, ARID1B, PRR16, ZNF181, CTBP2, TYW1B, GPAM, CABP4, SPAG16, L3MBTL1, NPEPPS, GPR176, PTP4A2, LIAS, MEAK7, CDC42EP1, PTBP2, ELMOD3, ZNF507, DRAM2, RPGR, PLEKHM3, ZBTB21, NCOA2, ACVR1, KRABD5, RNF4, MBD2, LPP, RACK1, DNAH14, PITPNC1, YY1AP1, NSUN6, TTPAL, INSYN2A, APLP1, ZFX, CELF1, ZNF793, SLC35D4, RTEL1, COX11, ETF1, NCOR2, HELQ, TMEM230, CC2D1B, KIAA1958, YIPF6, EFCAB6, GCDH, C12orf42, FHOD1, AFG1L, TCEA1, LNX2, CDK19, MOCS1, NDE1, ATG12, GSKIP, TMUB2, FBXW11, ZNF559-ZNF177, ZBTB35, THUMPD2, KMT2C, BICRAL, PDCD6IP, TTC28, SLC25A34, NKTR, TM7SF2, SUOX, RNF32, NICN1, CREM, TMTC4, CCDC136, RGN, BCOR, RNF146, DECR2, IST1, FMNL1, ABI3BP, MSH5, ZNF419, NCOA1, MLH3, FBRSL1, ITGA7, ZSWIM7, YEATS4, RPL13A, EPB41L1, FKTN, TMEM214, ELN, R3HDM1, DHX8, CCT3, ZNG1F, RNH1, PIGF, ARMC10, TRO, CEP131, DSTYK, GBA1, ZNF329, PHF20L1, LCOR, FAM53B, RANBP3, NFIB, ZNF180, VMA21, BCKDK, KDM5C, SCN9A, SORCS3, CLN3, SRSF11, CEBPZOS, XRRA1, MRPS11, SLC35B1, PTBP3, SAAL1, RHBDD1, FAM24B, BCAS1, PRDM8, ANKRD27, ARMH3, PRMT7, EHHADH, RSRP1, LYPLAL1, ATF6, ZNF44, KPNA5, MBD5, ZNF653, ZNF528, ZFP62, KBTBD3, FSD1L, GALNS, PPP2R3B, TSLIG1, PHACTR2, HSD17B1, MYL12A, SLC16A4, HSCB, ABCC4, GIGYF2, ZNF589, MYH10, ZNF615, ZNF740, DCLRE1B, SIGIRR, MVD, CREB3L4, E2F5, C2CD5, GARIN5A, CCDC7, RBKS, BAHD1, UCKL1, WNK1, ZNF557, DDB1, C19orf44, SPAG4, MSTO1, EIF3G, FBF1, SDF4, ZNF584, CD46, NFASC, TMEM245, USP10, ALPK1, RANBP10, ISCU, TRA2A, ZNF420, MOCOS, SKIC2, AKR1E2, LIMCH1, SLC12A4, RBM25, TRPM4, MNMIP1, MRPL42, C5orf34, C1orf54, LIG1, ZNF518A, CLHC1, LETMD1, SFXN1, SCHIP1, MDM4, MBNL2, FBXL12, FBXL4, AAMDC, SH3BP2, DGKH, MAP9, MICA, SEMA4F, OGFOD2, GDAP1, PHYHD1, ZNF641, DOCK7, PSME3IP1, NACA, TCOF1, DENND2B, ROBO3, TMC6, TANC2, THADA, APBB3, CPLANE1, MRRF, LDAH, SRGAP2C, EGF, TEP1, CCDC78, PLAAT5, LRRC8B, MTG1, EPB41L3, CCDC18, NAV1, C11orf68, TMEM135, ANO4, DHX35, ANXA2, DLG1, INHBA, SMARCA4, GABARAPL1, LDB3, COL13A1, OSBPL1A, MRPL3, CLDND1, FLT3LG, SFI1, JADE2, DERL3, USP37, RPS9, INTS8, KYAT1, ATP9B, BMPR2, DLG3, BCAS3, USP28, ATG16L2, ZNF875, TVP23C-CDRT4, ACACB, EBF3, ZSWIM8, DDR1, ZNF562, NEU3, NR1H2, FBL, MECR, PHOSPHO2, ABCC10, DDX52, ZNF772, MYOT, ZNF7, TACC2, SPAG5, VEZT, NOP16, TRNT1, HSF4, TMCC1, DBF4, TTC7B, CPNE1, CNTRL, CXXC5, SGCE, PITPNM2, FDXACB1, HAGH, AFTPH, ZNG1A, SAP30BP, ARPC4-TTLL3, ZFP90, RTCA, ADGRG1, PPARA, UBE2V1, AOPEP, HTR3E, ITPA, EGFLAM, PBXIP1, MROH7, GPBP1L1, MIA2, REPIN1, LRRC2, CAMTA2, RNF10, DOP1A, DIO2, CTSH, YAF2, BRF1, ZNF398, CCDC91, HMBOX1, DHRSX, PPP3CB, MTIF3, DDIAS, RNF185, DIAPH2, TMEM119, PFKFB3, ANGEL2, MINK1, TRAPPC6B, DONSON, CDK5RAP1, CEP57, THAP6, UBE2D3, MTO1, TMEM161B, ZBTB7B, RASAL2, ALDH3B1, ZDHHC13, IFT122, SSR1, WDPCP, MEF2C, ZNF567, FXR1, TTLL5, PPP4R3B, TMEM116, RHPN2, COL16A1, PRPSAP2, DNAI4, ZMYND8, HAPLN3, MYO9B, C1orf159, WASF1, NR2C2, PRRC2B, ARMCX5, RASSF4, ANKRD16, NBPF15, SIK3, BEST1, HHAT, ALKBH8, HDLBP, DMXL2, FAM13A, TRDMT1, TBC1D32, TSC22D2, KMT2D, EFHC1, MYPN, DAG1, SGSM2, PARPBP, HCFC1R1, ZNF749, SERP2, TMEM120A, RPAIN, ZNF638, TDRD9, SFPQ, KRIT1, PHPT1, INF2, TMEM39B, BCL2L11, PTH1R, EIF4G3, AS3MT, KIFC3, NBPF26, CCDC77, TMEM33, HERC3, RAB27A, MRPL43, CCDC138, MPHOSPH8, TMCO4, ANKDD1A, MYL3, DCUN1D1, ZBTB8A, ACOX1, ABHD11, INO80, SCARF2, AP4M1, HEMK2, FAM193B, LIFR, CDK10, COL25A1, KLHL3, PTGR1, PYROXD2, ATXN2L, C1orf167, EML6, ANKAR, TCF7, HLA-C, TMEM94, CTNS, HYCC2, DCUN1D4, ARL15, MARK3, GPX8, ENO1, ATG13, CD36, XPNPEP3, LRRC37A3, PRX, PARD3B, SERHL2, TPCN2, SPEG, BACC1, SIRT6, PCM1, POLB, CLK4, NEK3, PPIL2, RAD52, ZNF600, ARHGEF7, POLI, TMEM91, GATAD2A, MIF4GD, SORBS3, AAK1, MEAF6, STAC3, AGBL3, SERPINF1, TKT, ABHD18, DEMA1, PML, CCHCR1, CCNYL1, DTNA, RPS6KC1, DPAGT1, NCAM1, RNF34, ZNF717, ALG8, ZNF347, ZNF566, ACAD10, CFAP119, BICD1, KIF27, TRAPPC8, FCSK, TRMT2B, PLAG1, EVA1A, DTX3, ATOSA, NRXN2, KATNAL2, RND3, DCLK2, KIF21A, MUTYH, TBC1D19, ODF2L, PTCD2, TBL1XR1, ZNF85, NOTCH4, CIC, PTPRQ, TOR1AIP1, DENND4A, CFAP70, MPHOSPH9, ANKRD36, PRDM15, CDC42BPB, ZNF569, NADSYN1, NPAS1, ZBTB1, SPATA18, NEB, CYRIB, DNAAF11, SERAC1, PRRT4, ZNF79, TAF6L, TMEM53, PQBP1, EMID1, CCDC62, UTY, CAPRIN2, TMEM218, STRADA, TMEM254, MLLT10, BBOF1, DMTF1, RHOT2, TRPC1, FBXL7, ZFYVE27, EXO5, SPIN1, MYCBP2, KSR1, HSD11B1L, MOSPD1, HERPUD2, MAPK12, QARS1, RBBP8, SPSB3, KDM8, ZNF518B, CEP192, KCNH1, DPH7, GTF2IRD1, PLCE1, C18orf54, CASKIN2, PRUNE2, PDLIM5, TPRKB, NQO2, WDR73, ZNF81, TRPV2, ADNP, GEMIN7, ANKS3, CABYR, PDIA2, HFE, COASY, TUBGCP4, PSRC1, PRDM10, MTNAP1, PPP2R5C, CPNE3, TDRD3, DGLUCY, IFT38, NNT, PCED1A, MESD, CRELD1, DALRD3, PHLDB2, OBSCN, BTBD19, SH3YL1, RGS11, DDX41, ZMYM5, ADAM15, SLC2A11, HDAC6, PXN, HAGHL, ISYNA1, NSRP1, TMEM258, AGAP6, PRC1, PEX7, RTRAF, EML4, SLC12A8, TAS1R1, FAM227B, GOSR2, ZCWPW1, INIP, IL17RC, RPL17, NPNT, DCTD, CTSA, E4F1, TFIP11, PPIL6, HLA-B, LRP8, ACSL4, MPND, ADAMTSL5, PTPRM, UBXN11, FHL1, CERS5, AZIN2, FAHD2A, ARL14EP, CALM3, TTC7A, DDX51, SPOP, EPS8L2, STYXL1, SMIM7, POC1B, TTC23, USP36, CNTROB, ZNF577, PRRC2C, PIGA, CSAD, ZDHHC20, RBIS, ZNF493, PKP4, TBC1D15, BLVRB, DHDDS, PACRGL, IRF1, ANKRD13B, DPP4, PHACTR4, ENTR1, ST8SIA5, TAF12, ANKRD2, HLCS, MACROD2, RPS6KB2, DNAJC19, AIRE, NAV2, CSNK2A1, ULK3, ZNF189, XG, MRPL2, FUOM, MLIP, PHF12, REXO5, RANGAP1, SNRPN, MYCBP, RNF144B, FMN1, GSE1, FAM151B, UBR1, ARHGAP17, DMKN, CAST, NBEA, EP400, LRRN3, TRPT1, MECOM, CARD8, NBPF3, USP42, TBC1D5, GAREM1, EFEMP2, SNX27, NAALADL2, NDST1, MATCAP1, FBH1, LRRC20, KIAA1549, VEGFA, SLC17A9, ZNF274, TUT4, SAMD9L, SSH3, WDSUB1, PHF20, PLXNB2, KIAA0586, SMG7, GINS1, GLIS3, ZNF320, NAPEPLD, EPN2, HPS1, ZNF45, GGA1, ZNF438, COMMD6, PUF60, N4BP2, PTK2, ZNF160, PIN4, PTPRS, ABCD4, TTC13, NIN, ZSCAN32, FAHD1, TM6SF1, IDH3A, SP100, HMGN1, DTWD1, STING1, INPP5F, EPB41L2, COBLL1, CTSZ, ZSCAN31, UBE4B, ABHD3, NDRG2, KIDINS220, ANKRD37, ERAP2, PDK1, ZCWPW2, CCDC39, COL7A1, TBC1D31, KMT5B, SSC5D, DZANK1, ZZZ3, ADARB1, RNF121, ULK4, CFAP44, HYAL3, TSNARE1, PER3, GPR155, MTFP1, TFPI, EBPL, UNKL, ZNF383, TRIM16, WIPF2, TTN, ERMARD, CCDC66, B3GLCT, NTM, SYVN1, TRDN, ZNF462, CNNM2, MED13L, TVP23C, FHOD3, TJAP1, FRS2, PDPN, LRRC23, HEXA, SORBS1, INO80C, MTDH, ATE1, FIRRM, KMT2A, ELAPOR2, LMLN, TANGO2, ARSA, CCDC122, REEP3, TLK2, DOCK10, ST3GAL3, AKAP8L, FRAS1, MYOF, DPP3, POLL, CDK2AP1, UGP2, ZBTB44, CEACAM19, MTHFSD, SNX19, SRC, DUS3L, DCTN4, YPEL4, RAD54B, DUS4L-BCAP29, DSN1, NAP1L1, DYRK1A, ACTR3B, STAT2, TRMT10B, ZMIZ2, ZGPAT, TXNRD1, SETD6, ANKHD1-EIF4EBP3, NT5C, ARID4A, SEPTIN2, PHF1, SEMA3B, CEP164, ZNF83, DDHD1, TRIM8, L3MBTL2, DNASE1, GGA3, MTHFR, PCBP4, SLC25A23, KIF9, TARS2, HLA-A, HDAC11, ABCC9, AMBRA1, ZNF283, ZBTB20, CMKLR1, AFMID, CHD1L, ACYP2, LAS1L, PLOD3, TMEM164, IFT88, TIAM2, RPS15, EXD3, SSBP2, FLRT2, WDR27, NEK10, BRCA1, ACSL3, EIF3M, HOOK2, BBS7, KLHDC4, DDX60L, SZT2, RNF38, ZNF211, APTX, HEXIM2, USP54, SLC25A19, HLA-F, ABTB1, MZT2A, RLF, TMEM51, ACD, RAB30, FYRD1, ZNF621, MTMR10, PLAGL1, PIP5K1A, FKBP1B, WASHC2A, ADCK1, JAM2, SRRM1, ZNF273, ARIH2, PATL1, ARHGEF10L, ICE2, DMAC2, RNF181, XNDC1N, RPH3AL, WASHC2C, PRUNE1, UBL5, MMAB, ZNF644, EPS15L1, APBB2, CDPF1, SERGEF, TMEM231, RSBN1L, RNF44, ABCB7, NEK11, PDLIM3, INPP5B, ACBD4, PIGV, TCTN1, IKBKG, SPIN3, ALMS1, MIPOL1, ANKFY1, TARBP1, AHI1, ANK3, UBE2F, MAP3K3, RNFT1, CENPT, KRABD3, TPT1, CLCC1, GORAB, GPS1, ZNF607, DBT, SLC38A6, MINDY1, DENND6B, OGG1, CLK1, ALG6, CHFR, ARHGAP27, BTN3A2, MKS1, MEGF6, ADGRB2, P4HB, NDUFV3, NPR2, ITFG2, UBE2I, GLCCI1, TMEM165, FAM161A, MTERF4, CYP20A1, DZIP1L
